Paper: PMC8836101
Gene lists read by software from the paper's tables and supplementary files (Rummagene). Names were converted to human gene symbols, whatever the organism studied; row order is not kept.

Column: ijms-23-01691.nxml--Protein
Genes (5): ASH1L ATAD2 BPTF KDM5D UHRF1
